Paper: PMC12630927
Gene lists read by software from the paper's tables and supplementary files (Rummagene). Names were converted to human gene symbols, whatever the organism studied; row order is not kept.

Column: 41598_2025_24401_MOESM3_ESM.xls-Sheet1-Supplementary_Table_2_human_primer_sequences
Genes (6): PTGDS, LAMP3, RNASE2, TNFRSF21, ACTB, CXCL2

Column: 41598_2025_24401_MOESM4_ESM.xlsx-Table_S1_GRGs-Supplementary_Table_1_Results_of_Glycosylation_Related_Genes_GRGs
Genes (1616): ACTR1A, XYLT2, ODF2, UBTF, SLC1A3, NIN, ENTPD2, IGFBP4, CD209, FBXW4, GH1, TKT, SLC4A1, TPI1, UMOD, PEPD, RAB27A, ACAD9, TFB1M, CAMP, SRC, ERBB2, CD1B, CDK10, ADAMTSL4, WNT2, CTNNA1, ERF, CRADD, PSMB8, DCDC2, CACNA1H, SIX1, MFRP, DYRK1A, PTS, NDUFS2, MAOA, JAGN1, SH3PXD2B, EDAR, BCOR, DDB2, CYB5R3, CSPG4, C6, IGFBP3, ZMYND15, MUC12, CLEC10A, MPO, ASAH2, CSF3R, SH2B1, PRSS8, SCARF2, FUCA1, MAN2B1, WDR45, B3GALT4, SRPX2, ABCA7, IL7R, COX8A, DPEP1, IKBKB, CGA, SDC4, CCT5, GMPPB, CRYBB2, ST6GAL2, TMEM43, DLG3, AHDC1, TRAPPC1, FANCD2, EMP3, SLC22A2, ERCC2, PKN1, OPA1, CYP2W1, CAV3, PEX11B, SPOCK1, POFUT3, APRT, APOC4, CBL, PIK3R2, GNA14, DAG1, CD59, ECE1, SELPLG, TGOLN2, NPPB, ATP2A2, DDX17, SNRPB, CRLF1, PTGS2, TRIP13, B3GNT3, PSCA, CDKN1C, NAGK, FADD, CCR7, ADRB3, FAM20A, SEC23A, MAP2K2, SCNN1A, DNAJC13, FTSJ1, DCHS1, TMED3, ALPI, GRM6, CEACAM6, CDK9, ST6GALNAC5, TCAP, ROGDI, KCNJ11, TFAP2B, NDUFS6, TBXA2R, GDF10, HLA-DMA, BRD3, PHF21A, RCC1, NSMAF, PIGO, PCNA, ANKRD54, CCL3, HYOU1, QTGAL, IL1R2, HADHA, LGALS1, DTNA, POLR1A, TBX2, KLHL12, DSCAML1, NANS, SLC17A4, ALG14, SNAI2, POU5F1, ACADS, STAG1, MRPS2, TMED2, MEF2B, NUP214, SYNJ1, ATP6V1B2, SLC25A4, HINT1, DNMT3L, PIM1, SLC7A14, COL10A1, TUBA1B, UFC1, PRF1, SGPL1, F3, PVR, AAAS, FZD2, PTGDS, RDH11, PEX12, B4GALT7, LAMP2, GZMB, STAR, CMA1, PCSK1N, PNPLA3, NDUFS7, VCL, PLAUR, RNF135, NLGN3, GP1BA, ARL6, GANAB, CKB, WFDC2, IMPG1, IFT172, CD40LG, PDPN, FASN, PRCP, GPR143, ADAM8, KDELR3, ASL, MTMR14, FAT2, B3GNT8, RNASE6, ACE, IFT52, NDUFB8, MYO7A, CNTN2, ACTR3, CD34, LY6G5B, CD2, TACR3, OXTR, KIF1C, SLC20A2, OTX2, NEIL3, ITGA6, BTK, CDON, TOE1, AGT, APCS, SLC40A1, KRT18, CUBN, PHB2, CHRM3, CDH23, TJP1, CHKB, ZCCHC8, ASXL2, CACNA1I, PRB1, FOXRED1, GTF2I, AMMECR1, NUP88, ACY1, SCG2, CDK2, CRYBB3, SDHA, SLC45A1, ARHGEF2, HCN4, GOLGA2, TGFB1, CUTA, GAL3ST1, DDR2, TACSTD2, MPP1, CADM1, APOE, CLIC1, ARFGAP1, NARS2, KCNE1, LRP6, CX3CR1, TM9SF2, MSX2, ACTL6A, ALG2, KCNJ2, ICAM2, APC2, IDUA, STAT1, GBE1, S100A12, EEF1A2, KRT7, NTRK3, GCK, ETV6, SIGLEC15, SCT, STARD3, CACNA1D, IMPG2, DCX, EIF2S3, MMACHC, MITF, SLC29A1, CNN1, S100B, HLA-DPA1, DPP7, ALG5, DACT1, CTSZ, TBX4, CXCR3, HSPG2, HAAO, POR, RIPK4, ATP4B, TNFRSF1B, MERTK, MAPK1, SLC16A2, DNAAF19, PIGT, NPL, WDR81, SHOX, MUC6, AP1S1, SLC3A2, F7, FUT6, OPRD1, ICAM1, VIL1, STRAP, KCNJ13, IRF3, SLC46A1, BET1L, NFIX, DERL1, PSMD8, NFE2L2, AMDHD2, CYP2D6, GCDH, MAN2B2, KCNH1, UBE3B, UNG, LAMP1, USP9Y, ANGEL1, PROKR2, AIPL1, PAPPA, ADAMTSL3, MMP9, KDELR1, ATXN2L, PTPRC, DEFB126, SETD5, TBX20, CSTB, TCF3, NPC1L1, GTF2IRD1, INSM1, LIPC, CBS, GLDC, COL4A2, GPR61, PIGH, GALNT10, DCTN5, HCCS, GYG1, GLRX5, GREM2, AMN, DHRS7, PRG2, IRS1, PPBP, SYK, PTF1A, SLC25A22, PABPN1, EXOSC9, EPHA2, COL13A1, DLL3, CRYBA4, WDR4, GNAS, CREG1, APEX1, ATRN, BAIAP2, ATCAY, TSFM, SMC1A, ELF1, BET1, PANX1, PLAU, CHMP1A, BST2, MRPS22, THSD7B, ERLIN1, CDK4, VTCN1, GAL, PTCH1, ADAMTS16, SMPD1, CST7, DSG3, QPCT, HLCS, FXYD5, SSR3, B3GALNT1, ALOXE3, DOCK8, GATAD2B, EGR2, HECW2, PIGF, TEK, XRCC1, EVC, DNAJC6, GUK1, KIF4A, TAOK2, CCK, RPS28, ERCC1, CTNNB1, RAB1B, ALG12, EFEMP2, EOMES, KLK1, PITX1, CD63, PIGL, GOSR1, CD52, HGSNAT, LTBP3, TBC1D24, GABBR2, CHST2, IKZF1, PIGY, HSPA1B, CD44, B3GNT2, ZMYND11, GZMK, PRTN3, FUT7, LY6G6C, HADHB, PRKD1, TCF4, KPTN, AVPR2, YIPF3, DYNC1LI1, SLC25A12, SFTPD, REG1A, TMEM107, VIM, TNFSF13B, ST6GALNAC2, TBL2, CNTROB, RNASE2, NDUFA10, DHCR24, IGF1R, DSP, ARFGAP3, PI3, PKD1, GP5, DERL3, NT5C2, STAG2, ARSD, NR4A2, EXTL3, CRHR1, EFNA2, ABCB9, RUSC2, FH, PDCD1, ITIH1, TRIO, ADCY6, HDAC4, FOXL2, CCND2, HBA2, MYH10, MCOLN1, GLI1, MBL2, GPX2, IGBP1, NDUFB9, C12orf57, JUP, SRGAP3, CAPZA1, TRIM28, FZD6, CX3CL1, ITGAX, PLCG2, REEP6, COL9A2, CCND1, ACTN2, ITGB7, SETD1B, PDIA6, DCN, HLA-DQB2, DMPK, CHD2, PHF8, ETFA, ENG, KCNMB4, CHD3, IGF2, CRYGD, ITGA2B, TREM1, CSNK1D, PGAM2, TRPV4, RPS19, ACAT1, TNR, FBLN2, CLP1, ROBO4, ENPP1, PNPLA6, TFG, UCP2, SOX11, PAX2, PEX5L, CACNA1B, PRND, VPS33B, LOX, EIF2S1, GPR88, FLII, ACAN, MARCO, DMBT1, CCL4, ACTG1, FBXO7, BACE2, LY6G5C, CA4, ALG6, BCKDK, ARTN, MEP1A, GOT2, JARID2, IGFBP2, LGALS3, SRF, NFIA, SLC35D1, FOXO1, HLA-DPB1, CHST10, FOXO3, PCBP2, GNA13, CLEC11A, BTBD10, CPAMD8, TUBA1C, ADIPOQ, TMEM106B, KCNC3, PSEN2, NLRP3, SLC25A6, MRPS7, VEGFB, PHKB, MAP3K7, KRT19, ATP7A, B2M, NDOR1, IGFALS, GPC5, CD48, VIPR2, NECAP1, CHST14, GRPR, NCSTN, JPH4, RPSA, IL1A, NAB2, BMP7, SOX2, CEACAM4, SLC35D2, FA2H, RIN2, PANK2, UQCRQ, PRMT7, RPIA, PAPPA2, ZDHHC9, NRCAM, MADD, ERN1, FSHB, MDH2, IL12RB2, SLC10A1, DOLPP1, BCORL1, RTN4R, SLC25A16, GIP, RPS17, DDX3X, SEC61A2, RPS27A, CIC, TLR9, C1RL, SLC39A9, SLC6A13, ASPA, APOB, ALG3, PEX5, AARS2, SEMA5B, PREPL, GBA3, TFF2, TSPAN1, FCER1A, TCIRG1, CD5, VPS13A, DDR1, CLIP2, GAMT, HOXD3, GABRD, GALNT9, SLC12A4, ABCC11, PLXNC1, IDH2, PEX26, FGF4, NR3C2, SERPINH1, CLTC, FLI1, COL6A3, HMGCS2, NRXN2, TRPS1, DCTN2, PITX3, APOC3, SLC22A4, TACC3, EXOSC2, UPK2, CSTA, B3GNT4, HPS6, NR4A1, CD93, RGR, TTC7A, ATP2B3, HDAC1, NOTCH2, FBXW7, HBEGF, TMCO1, PIGK, LHX1, CNDP1, NEK2, MAN1B1, SPTBN2, TLR7, DLL4, ST8SIA5, NHS, ZNHIT3, SYP, NEU4, IRAK1, LCN2, BAG3, GP6, PPARGC1A, FGFBP1, GNAQ, TNNI3, KPNB1, RABEP2, DNAJC12, PTK7, LSAMP, ST8SIA3, TRPV5, TMED7, SLC2A10, BIRC5, GRID2, RELA, NDUFA2, UBC, MAPK10, GPR15, KLF1, KCNH2, IL13RA1, SERAC1, CPXM1, MECP2, ZBTB7A, CFI, ALPL, GPNMB, CETN1, HIRA, ANGPTL4, PARS2, MTHFD1, ATP6V1E1, GLI3, FASLG, ABCA2, COMT, EFNA1, ACO2, AQP1, B3GAT3, FOLR2, VCAN, LGALS4, GEMIN4, SMO, DSCAM, PLD3, LONP1, CD14, MAB21L2, PDE6H, SCAP, DNASE1L1, MLYCD, SARS2, TIMP1, FOS, SDHB, BDKRB2, G6PC3, PDGFRB, ALDH18A1, ACTC1, SOX15, VNN2, IL10RA, TAC1, ATP1A1, ADSL, PRKAG3, RPL35A, LYST, FSCN2, EPDR1, PRB4, PROZ, CCDC8, HMBS, KCNT1, PDE10A, CKM, NCF1, COLEC11, RNF103, TUB, PTBP1, ANXA5, NCR1, ITFG1, CNNM4, MAPK8, ADM, CLCN1, IGF2R, C1QBP, COQ9, APOA1, ITGA8, DRC2, SYN2, CLPB, CRELD2, SEMA3E, RAC2, CFC1, SST, PIP, DHTKD1, PIP5K1C, TGFBR3, MGAM, CTNND2, B3GAT1, EDEM1, FSTL1, MYL2, CXCL2, SPINT2, CIB2, NCAPD3, XRCC4, RAC1, IFIH1, PKD2, CITED2, COCH, AQP2, CD4, RFT1, VPS45, TAP1, CLSTN3, SLC5A5, GRB2, ABCD1, PRR12, FKBP10, FOXE3, HOOK1, NOTCH3, SLC18A2, CREB3L3, CEP170, DYSF, FGF6, TUBA4A, FAH, ADAM12, NCAN, NGFR, CDH22, BAX, ITPR1, BICD2, MARS2, CRYGC, NDST1, MFGE8, MEOX1, GOLGB1, ST8SIA4, LIPE, COL6A1, RAB11A, PHC1, FPR1, SLC9A1, CRYAB, SRGN, LIF, CHST12, NPPA, AKT3, SCGB1A1, MIF, FGD1, SOX10, CLU, CLDND1, ATPAF2, ENTPD1, PRSS21, KLRC3, USP18, MGMT, CD38, HPSE, GLI2, BRCA1, EPHB2, MATN1, SEC61B, GJA1, PRL, EPB41L1, TGM6, NDUFV2, OXA1L, MEGF10, DNAJC3, EIF2AK3, APOO, FBXO6, MYOG, PGCKA1, OSM, SOS2, GPX4, EEF1A1, MCTP2, CCT7, IQSEC2, ARL3, GYPB, COL17A1, PORCN, GLB1, CAD, ZNF408, ERCC5, KATNAL2, PLOD3, CDH1, HHAT, CLC, GATA3, CNGB1, CTBS, TERT, DKK3, MTR, TAF3, HAMP, PDIA4, GFPT2, SPTAN1, ELN, C8A, IFNA1, SMYD1, PCOLCE, SEC61A1, NUCB1, MRPL44, EDN1, LSM2, FZD4, LMNB2, BCAM, CXCR4, ADAMTS5, SMPD4, SLC9A7, PTCH2, FDFT1, STAT6, GPC4, SLC25A42, SDHD, CHRNE, RNF5, SPEG, FETUB, ARSG, APOL1, MFAP5, NPHS2, RNF123, SNTG1, TNFRSF21, CNTNAP2, ABCA8, EYA4, ATP10A, AMT, FLAD1, CST3, PSAP, MON2, IARS2, B3GAT2, EPAS1, IL1RAPL1, OLIG2, SMARCD2, TTLL2, CD24, SSBP1, TTYH2, TULP1, OGDH, COG8, GYPC, PMPCA, GUCA1B, HELB, PRKCD, CTSS, UROD, PGF, GNPTG, XRCC6, FOXP3, EMD, CRAT, DNASE1, CEACAM8, CHSY1, ATG16L1, FARSB, CNGA3, CLEC4A, ST6GALNAC1, CD226, WDR35, P2RX2, CLCN7, HCFC1, SLC10A2, PLXND1, FZR1, SLC35A2, FOXH1, HDAC6, SSR4, CDC42, RPS10, DGUOK, VAC14, SAA1, TRIM32, MYD88, BCL2, GORASP2, ENTPD4, C1orf159, TGFA, ATXN7, ADD3, MID1, PLG, IGFBP7, MEGF8, UCHL1, PTGFRN, SIX3, BBS4, FSTL3, CHID1, B3GALT2, GP2, SPNS1, CD68, TEX11, EGFLAM, TMPRSS13, ATXN10, CCL5, PTGIR, CADM3, EIF2B1, PREB, MT3, HSPA9, GLUL, CD81, SFTPA2, IER3, AP4M1, GJA5, PYCR2, SLC26A3, TBX1, ARSB, SMPDL3B, GPC1, TAP2, EGF, FECH, AZGP1, CPN2, TAF6, NUP188, VNN1, FCGR2A, ADPRHL1, CASP3, KDELR2, PFKL, NCAPD2, IL1B, MAP2K1, MAN2C1, KLK4, LRP5, NTNG1, AOC3, SOX17, CD37, POLG2, NLGN1, CUL4B, CSPP1, VARS2, RRAS, AXL, MDGA1, ABCF2, ABCB6, GMPPA, PILRA, TRIP4, MANEAL, ZNF148, HPX, SLC6A3, PLCZ1, PCGF2, MPZ, CLDN4, DUOX1, RNASEH1, NDUFA1, RHOBTB2, SLC6A9, EFNB1, DOLK, DES, OTUD6B, SERPINF2, SPARCL1, CCBE1, SDC2, DGCR2, NPHS1, EPOR, DEFA5, ACP1, HSD17B10, CAPZB, TMTC4, LMAN1L, BRAF, CTSA, SLC22A8, FANCA, MICB, LPIN1, GALE, SIM1, MIPEP, TRIM6, CD3G, ADAMTS3, FGF23, LRRC4, NTF3, G6PD, RPL10, TBX18, PROC, PLN, JAK3, SNRPN, CNTN1, ITIH2, RHOA, MAN1A1, HSF4, RIT1, PIGG, SGCE, RUVBL2, SLIT1, CDAN1, AGBL5, PRPS1, TNXB, ZIC3, LYZL6, GMNN, IKBKG, CA9, ABCG8, SLC19A1, ADRA1D, MUC20, EPHA5, SMARCB1, SMAD7, PDE6G, KCNJ6, TSPAN7, IL10RB, SCNN1G, CD28, ART3, ARRB2, ZNF469, CHUK, SNAP25, CDKAL1, STAB2, GDI1, KRT81, KLK6, ATP8A2, GNRH1, DRD5, XBP1, CLN8, EDC3, GTF2H5, MOCOS, PRKCG, DEK, SIX6, CD3E, ARF3, CECR2, MIA3, CDK2AP1, XRCC5, NCR3, TPST2, HPN, KPNA2, SNRPE, SMARCD3, CEP63, FIBP, NXN, NSDHL, MYLK2, SHH, COL5A1, RBM8A, ABCA3, PRELP, ABCB7, HAX1, STX5, STRA6, PHGDH, LTF, ITGB2, DEFA3, PARN, PRNP, C1QA, CNIH3, MYBPC3, CHRNB1, TIMP2, SLC4A11, B4GALT3, ADCYAP1R1, HEXB, IMPDH1, SGCG, RNF213, CRYAA, NPC2, ACVR2B, SMARCA1, CALU, ADAMTS10, QSOX1, PAFAH1B1, COG4, GYG2, ADAM17, SOX9, ELAC2, PEX10, TLR1, RTF1, LMAN1, SUFU, EMILIN2, INSR, CORO1A, ADK, CD276, PSEN1, PPIB, GNMT, STAB1, PLXNB1, RPS7, CLPP, CKMT2, UPB1, CNGB3, AZU1, ARL6IP1, SLC19A2, SORT1, GPI, RAB14, KLK3, SERPINA4, CD82, ST6GAL1, HCN3, MAD2L2, PYCR1, CSF2, FUT3, MYPN, TBC1D4, COL2A1, DNMT3B, PIGV, VGF, TNFAIP6, IGF1, TNNC1, ITIH3, ARFGEF1, WNT3, SSR1, HYAL4, KLHL27, ALDOC, CSF1, REPS1, ARSA, VAV2, NTSR1, SERPINA6, MRPS16, ZNF592, PIK3CB, TMEM59, TOP3A, CCL2, BMP15, FLOT1, PINK1, NCOR2, SOS1, TGFB3, CDSN, C3AR1, SLC22A6, POMC, HTRA2, C19orf12, MC2R, BMPR2, P4HA2, ATRX, KCNJ3, ASCL1, EPM2A, AP3B2, PAX1, NDUFS3, EIF2B3, FAP, MPI, BCAN, PURA, SEZ6L2, SLC6A8, ZMYND10, DPM1, MUC2, SNED1, PLXNB2, CYP27B1, QRICH2, DDX11, SP1, TOMM40, M6PR, MBD5, LAMB1, COG5, ZMYM3, CRTAP, TUFM, CASP9, FGF3, ITM2B, SCG5, THSD4, DPM3, SELL, WASF1, PROCR, NFKBIA, ERH, PLXDC1, AP3B1, RUNX1T1, FANCG, HAS1, SDHC, DVL3, CACNB4, LRRN1, KIF5A, VSIG1, SEC61G, INTU, PCSK1, DCPS, B3GALT5, CEACAM3, GK, FMN2, GYS1, ADAMTS4, PROP1, HLA-DQA1, TRMT1, PLP1, CHGA, DSC2, TNFSF11, TNFSF10, FOXN1, EBP, MSRA, IHH, MAOB, BSCL2, CHRNB2, PIK3IP1, CPD, ADAMTS12, SET, SYT2, PRDX1, ETS1, PTGS1, AGA, XPO1, TIMM50, ASGR1, EMG1, LDLR, ACAT2, KCNE2, SUCLG1, SDC3, LGALS7, CYFIP2, LETM1, DEPDC5, TMEM70, OPHN1, EGLN3, GPA33, ACADVL, SLC39A13, ENO2, HSPA8, ZFP57, SV2C, SMCHD1, CACNG2, DAD1, COQ6, NAPSA, THBD, NDUFS4, GALNT11, TNRC6A, GNE, PSMC1, ARF4, PCSK7, IL5RA, FGF5, KCNK9, SLC11A2, S100A9, IVD, GGT1, PEX16, CLIC2, SERPIND1, GBGT1, ADAMTS14, KCNIP1, PTHLH, XPC, RAPSN, IL11, PHKG2, DDHD2, SUOX, TUBA8, TNFRSF1A, CELSR1, TCOF1, SLC2A9, TRAF7, RSPO4, ARHGAP24, WDR62, SFTPB, ACSL4, APLP2, DBH, HR, SYNGR1, CD47, TNNT1, CD79A, COPB2, MMP3, SMARCC2, TNFSF13, TUBA3E, LZTFL1, ANKH, HCK, FOXP2, SPARC, GRHPR, CDK6, USH1C, TWIST1, CYP2U1, IFNA2, TALDO1, UBA52, CTH, NDE1, SARM1, WDR73, MYH11, NFIC, SULT1A3, MTHFR, ABL1, RGS6, HRG, ACP2, CTNS, POMT1, TSEN34, PCYOX1, FMO3, RPL11, TLR10, KCTD13, TYK2, MID2, FGA, INSRR, BST1, CRX, PLAGL1, SOSTDC1, AMBP, SI, NHEJ1, B3GNT7, SLC39A10, F10, GLIS2, HLA-G, LAMP3, SLC29A2, RPS3, ORM1, TP53, LPO, HTR3B, ALDOA, MYOD1, CSNK2B, ZBTB16, WNT10B, COL18A1, DDOST, SYPL1, COPZ2, ATP13A2, ANGPTL6, GNPNAT1, SIX5

Column: 41598_2025_24401_MOESM7_ESM.xlsx-Table_S6_mRNA-TF-Supplementary_Table_5_Results_of_mRNA-TF_Regulatory_Network
Genes (8): CXCL2, TNFRSF21, TNFAIP6, IL1R2, EGR2, CEACAM8, PTGS2, LAMP3

Column: 41598_2025_24401_MOESM7_ESM.xlsx-Table_S6_mRNA-TF-Unnamed_1
Genes (26): AR, STAT1, CTCF, SPI1, SMC3, FOS, JUN, JUND, GATA2, FOXA1, MYC, MAX, FOXA2, CEBPA, REST, USF1, TF, ERG, STAT3, RELA, FOSL2, EP300, CEBPB, ESR1, RAD21, NR3C1

Column: 41598_2025_24401_MOESM8_ESM.xlsx-Table_S7_mRNA-miRNA-Unnamed_1
Genes (5): PTGS2, EGR2, CXCL2, TNFRSF21, LAMP3
